Gene lists read by software from the paper's tables and supplementary files (Rummagene). Names were converted to human gene symbols, whatever the organism studied; row order is not kept.

Genes (9): TIGIT, LAMP1, CD160, BTLA, CCR7, CD8A, CD4, CTLA4, CD38
Column: jvi.00785-25.nxml-TABLE_2-Antigen

Paper: PMC12363197
